Gene lists read by software from the paper's tables and supplementary files (Rummagene). Names were converted to human gene symbols, whatever the organism studied; row order is not kept.

Genes (10): F7, F3, F9, ATP5PF, F11, F2, F12, F10, F5, F8
Column: 41598_2019_Article_50259.nxml--FN; 41598_2019_Article_50259.nxml--Field_no
Caption: Haplotype diversity results revealed 1**2**  Haplotype distribution within fields F1–F14 (Table 1) and two different years (1997 or 2017)F119972017F2F3F5F6F7F8F9F10F11F12F13F14Total

Paper: PMC6794263
